Paper: PMC11551606
Source: Rummagene, which extracts columns of genes from supplementary tables. Genes are given as human symbols even where the study used another organism, and not in the table's order.

Column: Table1.docx-0-Unnamed_0; Table1.docx-1-Unnamed_0
Genes (9): TNFRSF18, CD274, CD27, CD80, PDCD1LG2, BTLA, TNFRSF14, CD28, IDO1
